Gene lists read by software from the paper's tables and supplementary files (Rummagene). Names were converted to human gene symbols, whatever the organism studied; row order is not kept.

Genes (1158): GAA FARP2 SGTB PITPNB NWD1 NUCB1 GMPPB ANKRA2 SPAG9 WDR97 TTLL8 CSNK1A1 ACY1 ACTBL2 CATIP TTLL10 CNGA3 FOXJ3 CSRP1 CTSA ATP2A2 ARMC3 RSPH3 RPL37A ROPN1L NPEPPS ALDOA KIF19 GYS1 MRC1 FLNB ARAP2 ASIC4 PRDX6 AOC1 BEST1 PDIA2 SCGN PLXNB1 MYH7 IRX4 MPV17L2 EFCAB6 CNNM2 PAX5 PLA2G2A GALK1 GRTP1 GLRX PLOD1 TDG ASPM GRIA1 SRC CFAP52 KCNB1 TNS1 UPRT JPH3 ZMYM1 GPD1 PANX2 CCDC13 SLC35A3 PRKAR1B CYP2B6 DRC12 IQSEC1 AIG1 IFT52 PIERCE1 ODC1 TEKT2 CSMD3 NEK11 TRPM7 DENND5B DDC SLC5A3 PRDM1 BSPH1 FBXW10 PLAU CPS1 ME1 SYNPO2L USP42 RAB28 RAPGEF4 DNAH5 ODAD2 SLC6A5 SPDEF TMSB10 CCDC170 TMED9 MINPP1 VLDLR GPD2 DNAH3 PARP3 ATP2B1 CFAP91 NMBR ANK2 KCNMB2 PKD1L3 PI15 ALPG FBXL7 STRA6 TRIM71 ADGRB2 CCDC40 SLC4A11 EGR3 DLX6 DPP3 SULT1C3 RAB4A THNSL2 LHX2 SULT1C4 KBTBD2 GALNT10 CPSF4 EHD1 SPATA4 CD53 TNNI3 CEP89 DOHH RASA4 STARD10 RNF32 PPP1R37 MSRA DSCAML1 MYRIP HDAC11 TMPRSS2 DNALI1 FAM81B SPAG8 DNAAF2 YARS1 CFAP126 SLC4A10 ANK3 ADI1 FOXJ1 MAPK15 SAXO6 RAPGEF1 SPAG17 LOXHD1 HSPG2 CYP2R1 GRIK4 ABCB6 ARL4C RPL30 ECT2 NAA50 EPS8L1 PSAP OTX1 SH3GLB1 GRIN2B DNAH7 CHRNB4 ANKRD2 PRKCQ COL2A1 PTPRB SPMIP7 PHYH MAOB CNN2 DHPS ABCC4 DYRK2 TNXB PI16 TP53BP2 MMAA NLGN4Y CFAP45 NMUR2 DLEC1 CNP CZIB FOXF1 ZAN PLA2G15 SRI IMPG1 CETN3 AKR1A1 EEF1A1 NME8 CHRM1 XPNPEP1 VCAN PGAP2 PRELID3B GSTZ1 SUMF2 SLC2A4RG GID8 NRAP SLC7A7 EML6 RCN1 STIL NFIC DNAH6 PLEKHG1 SLC22A15 CCDC180 TEKT3 CHRNA3 SLC23A1 RSPH6A TBC1D24 ANKRD53 TRPA1 LRGUK GRN DYDC1 CUBN FBN2 TMEM67 PKM DIAPH1 ABCA1 DRC3 DNAJC27 MFSD8 RAB10 ELAVL1 ST18 RAB27B PCBP2 PCCB GHSR RECQL LRP11 NPC2 DYNC2LI1 GSK3A RSPH9 CFAP298 RP2 DHCR24 NFKBIA FZD4 FLOT1 TPM3 OTC CCNT2 CACNA2D1 SLC17A8 GOT1 CBY1 NDUFB9 ZNF821 STK24 COL6A5 CBR4 FLNA TOB2 CIMIP5 PLS3 DLAT TBP CTSS DNLZ ELK1 GNL2 CHRNA9 SSNA1 STK39 ERCC1 EIF2AK4 ANKRD6 ZNF593 CAPN9 ODAD4 HERC4 STOX1 CFAP70 CPTP PTPN13 COL1A2 CBX4 GNAS PARP4 EGR1 CFAP61 LRRK2 PDLIM2 TRAF5 RPS19 PRKCB GAPDH USP2 WDR5B IFT57 HMBS DZIP1 SLC1A2 ASTL GRIK2 DAD1 LMNA BBS7 CFAP263 RGS22 ORMDL3 PGM1 FGFRL1 RHBG LRRC27 CELA1 KIAA0319L DCXR P4HB ECHDC1 MYO15A FERD3L POGK MT-CYB SELENOV LIMS1 USP46 PPP1R3B CEP20 TUBA1A DIRAS2 CCDC148 DYNLT2B CFAP44 SMAD2 GABRB2 PTH1R CIMAP1D WDR19 DNASE2 SPAG6 SYT1 SYTL5 KCND1 TSNAXIP1 SIM1 ELAPOR1 HAGH THRB TEKT1 DLD ZBED1 CACNA1C C22orf23 SLC1A1 SH3BGRL PPAT DNAI1 NDUFA12 CYP2U1 SAMD15 PIGW ABCC3 BOK CIMAP2 CHN2 TXN2 PDK3 DNAI3 CHL1 CTNNAL1 SLC40A1 BBS4 CRYL1 AFMID ATPAF2 CRISP2 AVIL CFAP20 UBA1 NETO1 SPAG16 ITPK1 ADPGK CCNG2 SRM LMO1 CEP120 EHMT2 ASPG HYKK TRAF3 TTPA SPATA7 RGN DHRS7B COLEC10 B9D2 RGS17 CYP1A1 MUC19 SPATA18 SEL1L FLACC1 PDLIM3 RPH3A TBCCD1 BCHE GLRA2 CISD2 NKX6-1 ABCC10 DRC7 SNAI2 DOK1 DAZAP2 AK5 TRPM5 AK8 CTSC KCNC2 PRKCE MYL9 BEST2 TUBB4B LITAF KIFBP BIRC3 RAB3C SLC60A1 MTSS1 RTRAF TRIM5 NKX2-6 TMEM38A TNNI2 RABL2A NTMT1 PRXL2C SCN9A RPL6 IFT140 GRIK1 XRRA1 UBA52 CROCC PDXK ARMC6 TAT LMNB2 DRC9 CEP95 SLC15A1 SLC8B1 PCMT1 ENO3 CBX3 OSGEPL1 POC1B BTBD6 DNAH10 NGEF STK17A ELF3 NCAM1 BBS5 CPA2 PRKG1 STRADB GALNT6 NEK7 TAGLN3 PAK2 RFK SMYD2 SQOR KMO SLC25A48 DCLK2 TIMM8B MYCBP OLA1 SAXO4 ATP10B DDX41 KCND2 XYLB MRC2 DNAH1 CLN3 STK33 NIPA2 WDR5 DNAL4 SLC6A4 GTF2B CPB1 SPTLC1 ODF2 ABCD3 CFAP418 LDB3 MAP3K19 GLTP CEBPZ DYNLT1 NEK9 FBXW7 MPC2 NID2 USP21 GNAQ HIGD1A ATP2B3 EFHC1 NIT2 SPCS1 PLPBP RTN4 STOM PTK7 CFAP221 TTN TSTD1 ZNFX1 HSP90B1 NEDD8 CDA TRPM3 ASL KY PCK1 TNKS TBX20 MYH1 TUBA8 TFPI2 PTEN ADGB GNAO1 USP33 ACE CD151 KCNIP4 PIEZO2 WWTR1 HDHD5 CACNG2 CLEC18B ENDOU PFKM CSTPP1 GAB1 FLNC SCNN1B NXT1 C11orf65 BBOF1 SLC25A19 CERK DNPEP VPS26B ZMYND12 LIMA1 ACTN2 COL24A1 MYF5 BLTP3A FAIM SCAND3 SLC60A2 KLKB1 RCN2 ABCB1 TEKTL1 CEP43 SETMAR RPGRIP1L GRHPR SCNN1D SLC5A8 ABT1 RSPH4A CHDH RNF34 QKI AK9 WDR35 STYXL1 GRIN1 TEX9 VDAC2 MDH2 MLF1 USP18 RAB2B IGFALS PDZRN3 DYNLRB2 AK7 ENTPD8 PCK2 PGK1 TEX2 SF3B6 PYGM PCBP4 MFSD6 MT-CO1 ARL3 TCAF1 KLC1 AMN PTPRJ ATP1B1 IQCE ANK1 SAMHD1 TMEM268 IFT54 CALM1 PLOD3 TTC23L ENKD1 LZTFL1 CCDC146 CLCA4 GGACT DYNC1LI1 GCAT ADGRL3 GUCY1B1 DCHS1 SYNGR2 CD82 PTH2R APOB CEP78 CRIM1 TXNDC9 AK2 RNF41 HDAC6 PSME3 IQCB1 CAMK1 PCCA ETHE1 ABHD3 TCAF2 YES1 ACTG2 FIGN LRFN5 CCDC63 SLC22A5 SLC22A3 HCN4 DNAAF1 CETN2 ACTG1 ODAD3 ANOS1 NLRP12 DDO FHL2 DNAH8 CA7 GIPC1 ENO1 POC1A TYMS DYNC2H1 NME7 CFAP157 TPCN2 PRODH CLTA LRRCC1 NCALD ENTPD5 RIN3 CCDC24 ACAN TSPAN5 TEKT4 SLC18A2 CHRNB3 DNAAF6 DRD4 TTPAL ANXA4 DSCAM MYLIP DDHD1 KCNA1 PIEZO1 SLC46A1 LARP7 PHRF1 NOD2 DNAI2 CDH6 MIB2 SLC39A10 SLC18A1 SLC43A3 PPP3R1 RSPH1 RNF31 COL21A1 ARMC9 ALPL AGL DRC4 ATP6AP1 CHRNA4 SLC16A12 PDLIM7 CCDC81 CFAP54 HIBADH PDE1C TRAF2 SMPD2 GLUL NEO1 KCNMA1 CFAP77 ANKRD50 SLC39A14 ACSS3 TRIM65 QDPR ELAVL2 CLCA1 GLIPR2 CAV3 CIBAR1 ICAM5 COL18A1 NPDC1 LMF2 SPTBN1 SPICE1 RBM24 OGFR LRRC34 INSR PRPS2 SLC17A6 SAXO1 LRP2BP ANKRD13A GPSM2 IFT25 DCDC2B TUBB3 KIF13B MMP7 PEPD SLC35B4 LPA PTPRG SNED1 NDUFAB1 KLHL33 TRPM4 KIF17 ASCL4 TLL1 MFHAS1 HK2 LHX1 NDUFA7 RSPH14 TUBA1C IFT38 SLC6A9 CALML5 ARF3 ENPP6 RGS3 PIM1 HOATZ COQ3 ITGA8 VIM FBXL13 MGLL CNFN ANKRD28 ELOVL4 CAPSL P2RX4 DNAJC19 MAP3K15 ADAMTSL1 SLC9A1 MYL6B UGP2 TTC21B ATOH8 KCNN2 LRRD1 PGAM2 NDUFV2 SPON1 AAMDC OCRL INPP1 LRRIQ4 CASKIN1 DNAI4 TTBK2 FZD10 ERBB3 GPATCH4 CTSL RBM7 DPYD CAV1 LLGL2 GABRG3 CACNA1S ARRDC2 EPN1 RBCK1 RAB8A KLC2 GTF2IRD2 JAG1 SLC13A1 MUC2 CHRNA5 IDH3B CALB2 WTIP PTS RBFOX3 PXDN ANKS3 TMED2 DNASE2B DMAC2L CFAP74 TLR10 KYNU RAP1B ATP2A1 ERAP2 ZIC2 B3GALT5 CFAP53 RAB6A MDH1 SLC8A3 SVOP KCTD12 DNAH17 FANCM ATP1A3 NOG FBXL20 CPT1A PSAT1 NT5E DYNLT4 TUB RERG HMGCS2 SYT14 TRHR DIXDC1 CASP3 PIH1D1 NEK10 HPRT1 LIMD2 PPP1R16B LTA4H TPI1 KLHL24 SLC28A3 GRIA3 FAM194C DAW1 STK17B COL11A1 TFPI PPM1K TSGA10 CASKIN2 MUC6 UBC PRSS12 CFAP65 TCHP GLIPR1 BCAT1 LASP1 GOPC CCR9 ARL6 GNAL GPR139 TIPE1 CAP2 HPGDS MDH1B PACRG AHI1 TBATA FERMT1 OPN4 SLC6A2 ZDHHC17 TUBB4A ANKAR PNPO FLRT1 ASNS IFT122 CHRNA7 MPC1 FBXW11 VIL1 TMEM237 ATP2B2 CFAP100 CCDC42 CFAP206 MAP3K3 GUK1 NME5 GABRB3 FRRS1 GALNT1 SLC5A1 SLC25A24 CMPK1 NDUFS7 CFAP96 RFX4 MFN1 HEXB CIMAP3 PDE4D HPN NDUFB2 PTPRS ARL16 DNM1 FTCD EFHC2 ASIC5 SLC25A10 MOCS3 B3GNT5 VASH2 GNG7 TRPM2 CRISPLD2 AK1 SLC25A11 SLC22A2 MEP1B PYGL NLRC3 GANC TIA1 CNTNAP2 TLL2 CHRNB2 PAPSS2 KANK4 EIF4G3 NDUFA5 DNAJC5 CEP350 MORN2 PGM2 ZBED4 MRPL20 GNB5 LRFN1 PLSCR1 SEC14L4 FAAH PRDX2 IFT56 KIF9 ELF4 PACSIN1 KATNB1 RNASET2 NRG3 TUBB SPATA6 NPEPL1 KCNK18 IFT27 SIDT2 TCTN1 ACTN1 MEF2D CACNA2D3 ZMYM6 CLSTN1 KIF27 RIBC2 NKX2-4 APLP2 ANO7 SARM1 GTF2IRD2B COLGALT2 ACTA2 CLIP2 ANKRD45 PRKAR2A PPIC MSI1 TPD52 COL7A1 PCDH11X C2CD2 ITIH1 PLA2G5 CD81 GAS2L1 HSPB2 MAPK3 MGST3 RANBP2 LRRC23 SLC26A5 ERH SLC2A13 NDC80 MORN3 FGFR2 NIFK KIAA1586 SLC25A15 SCN2A HORMAD1 FKRP DPY30 AQP4 UBE3C MYL12B CCDC97 PRKACA ATP1A2 DNAJB13 NAMPT CBFB SMTN TPM1 CEP72 DPYSL5 CPN1 TRAF6 ZNF142 PTRH2 CAMK2D GBE1 PLXNB2 STX1B SEC14L2 PELI2 LRRIQ3 RAD50 KCNU1 NR4A1 COL6A6 ECE1 DYNLL1 CHRNA10 TYR OGT SPPL2B DPP10 NPR1 PCYT1B HTR1A PANK1 KCNK16 NAGA TSPAN3 MMP13 MPP7 TAAR2 TPH1 BTBD17 RBPMS TUBA1B DRC1 ARF1 CTSV LMLN CACNB2 P4HA2 MEIG1 PCDH1 MMP28 PDE10A MCEE TMPRSS15 TSPAN18 DNM1L PBX4 SDC2 ADAMTSL3 COL4A6 SIX6 ARRB2 CFAP73 SPARCL1 ADCY9 PLAC8 CFAP46 PPP2R5D CHRNA2 IFT80 CTH ZDHHC2 DYNLL2 PGM3 MCU PDE2A NPTN FHL3 FAM47E COL15A1 CAMK4 DUSP14 ANKRD44 ALAS2 PIP4K2B CALML3 MCF2L RIMS2 B9D1 TSPO SLC46A2 FLOT2 UNC119B
Column: 41467_2022_31385_MOESM7_ESM.xlsx-S4e_2547_apobS_DOWN-uniprot_id_human
Caption: expressed (DE) genes in the two apob(RNAi) groups (Supplementary Fig. 5a–c and Supplementary Data **4**)  Supplementary Data 4

Genes (410): B3GNT9 SLC6A19 AGMO PPP1R37 FST ABHD4 CLN5 DDO TMEM106A IFT56 KNDC1 INPP5F TPTE2 GTF2IRD2 GLRX INTS12 SLC10A2 CEPT1 PRKAG1 ALDH8A1 CTSD DDR1 AGA HPGDS GTF2IRD2B SPG11 SLC8B1 STARD7 B3GALT1 HACD2 MFN1 VPS45 NKX3-2 LHX1 DUSP14 RAPH1 GRAMD1B SLC24A5 TOPORS RPL38 ATP11B SLC46A1 ME1 SLC22A15 SLC16A4 MDGA1 GAS2L1 LAMA1 TMEM41A SLC36A4 CYP2F1 ATP7A NLK SLC7A2 WASHC5 CMA1 SLC8A1 GINS4 VAC14 SLC10A3 SLCO1B3 TRPM2 BRIX1 CCNG2 TMC5 CYP2A6 SLC9A1 METTL27 OCA2 PGS1 HSPA2 USP4 AP3S2 EHD1 NIPBL CALCRL PFDN6 BDH1 CYLD SGK3 PEX12 EGR4 IDO2 ALDH7A1 PIGW SLC38A12 MED31 FLVCR2 MAT2B KCNQ1 LOXL2 RNLS CLIP1 DTWD2 SLC25A1 SLC39A1 M6PR WDR53 FTH1 TSPAN3 CELA1 DRD5 CRISPLD1 GDAP2 ASPSCR1 TMPRSS15 POLG POGK GABRB3 SLC6A5 SLC17A5 NPY2R TRAPPC2L AP3B2 HTR2B RAB9B SLC31A1 TBCEL LIMK1 ARHGAP8 CBR4 FTMT NOTCH4 KICS2 VPS39 TMEM63C DSTYK KTN1 VPS18 RAB5B PRKAG3 ELOVL4 SCAMP1 BIRC3 TEP1 CNNM2 RCOR3 MCOLN2 NR1I3 TPCN2 ARHGEF10 PLB1 IQCE SLC16A12 ZBED11 INHBE FH PRSS12 VAMP8 SRR TRAF6 FMO4 APMAP CNOT11 EZR RAB1B LDB3 SLC2A4RG MAOB RABEP1 UBC TAF13 PANK2 APOB WDR81 NOP16 CHN2 CLN3 SPNS1 CA13 RYK SLC44A2 RTN1 HECTD1 ZNF660 PAK1 PRKG1 PHLDB2 USP3 USP47 SLC47A2 APLP2 SEMA4A SLC36A1 SLC2A13 ADA SERPINB13 LRRC40 GLA TGFBI ATRAID CIB2 TKFC TCAF2 SLC28A3 PLIN5 GAA AADAT SLC26A11 SLC16A9 DOLPP1 TPK1 CHIC2 ETV6 PIEZO2 ATXN1 TSHR PRKAR2B SCAND3 SLC15A2 TFAP4 EIF4G1 MTMR14 EPHX3 CYP3A5 DDX10 MED21 PIGG TMEM116 TRAF5 SLC52A3 SLC20A1 ATG7 TF GGT1 L3HYPDH RAB43 SLC7A1 SLC47A1 TUBA1A SLC26A5 FRMD5 LRRC4B ACTN2 RHBDF1 SETMAR ACSL5 SAT2 CTSL TNXB TTC17 MYCBP PANK1 SOX12 NKX2-2 HAAO RAC1 MFSD8 PSMC3 ARHGAP20 NCKAP1 CAPZA2 ACMSD SIDT2 USP36 LRRC57 ZMYM1 PHETA1 ANAPC4 RRAGD CLIC4 FGFR1 CYP20A1 SREBF2 CYP2J2 TMUB2 VAPA RAB6A ATP1B1 MORN4 NXT1 DRAP1 SLC5A1 CCNC ACOX3 FREM1 ABCD1 BIRC2 RTN4 SLC13A1 ABCA1 MTHFS NAGA ABI2 SLC13A3 PI16 BNIPL CTNND2 USP15 MAPKAPK3 PLPP1 EMG1 SEC61G STRA6 ADGB CENPB PSME3 DAO RCBTB2 CNOT9 SNX33 STAC2 NR5A2 DHDH CREB1 MRPL48 ATP6V0E2 MIB1 RTTN SLC60A2 CLN6 CLN8 LDAH DOCK1 PLEKHG6 RNASET2 TEX2 CYP2C18 GNAI1 ABCG2 PISD SLC35F2 ACACA TRAF3 DGAT1 SYP GTF2A2 TRAF2 PDE4D ACTG1 ACOT8 SOAT1 MON1A CTSV MFN2 XIAP TRPM5 CYP46A1 ANXA4 SLC15A4 GCNT1 LRMDA PSAP CYP2A13 TPCN1 MUC2 ENTPD3 SLC23A2 DST XPNPEP3 HSPG2 MOGAT2 MBOAT2 LDLRAP1 SRGAP3 ADRA1B CEP164 ZFP64 FAR1 TASOR POGZ SYVN1 SCYL2 AP3D1 DAD1 TRAF1 ANK1 COQ3 LIPF EEF2K BEST1 CTNNB1 SPON1 TMPRSS11D IDNK CREBBP RAD17 RAB1A MITF ABCC3 LRRK2 LATS1 FHL3 MIOX SLC6A1 NIFK RIDA VPS52 ABCC1 MXI1 SLC32A1 GPR137B AURKC CLINT1 DAXX OVOL1 RAB4B A1CF HMCN1 SLC38A7 ABHD17A PRKACB ALAS2 SBNO1 SLC36A2 RNF31 SLC46A3 GGACT HSPA8 CYP2B6
Column: 41467_2022_31385_MOESM4_ESM.xlsx-S1b_766_sig_down-uniprot_id_human
Caption: transcripts encoding neoblast regulators, we generated transcriptomes from control and nkx2.2(RNAi) planarians (Supplementary Fig. **1a–c**)  Supplementary Data 1

Genes (448): MFN2 BUD31 CALML5 RNASEH1 MIB1 SOD1 UBA52 MTHFR TTPA STXBP2 CTRL FKRP KY CTSF SPAG9 TSPAN3 DIPK2A PCDH11X PI16 SLC22A6 RALA PTPRN NDUFB9 RFK LIMD2 ETNPPL NPR2 SF3B5 ACADVL ITIH1 CAV1 RAB5A TRIM71 TARDBP ANOS1 NEDD4L BIN1 ARHGDIA PPP1R7 NEDD9 OTC HSP90B1 SMARCA1 CYP2J2 PTPRH UPP2 DNASE2B GALNT10 DLGAP4 TRAF6 STAT5A NUDC SUSD2 CD180 ASNS ERBB4 ARF1 DLL1 ENOSF1 BEST3 PTEN PLSCR1 TPM1 TNXB TYMP BEST1 INPP5A APLP2 TSPAN18 DCXR PSMB6 HADH CPS1 SLC30A1 UBA1 ATOX1 DST CA7 EFEMP1 P4HB RPS28 NPEPPS UBXN1 MYRIP LMNB2 GCSH LMLN CCT7 AFDN HTR1A LOXHD1 DNAH5 EIF2S1 OTOF CSTA PTPRB PSMD2 MAT2A L3HYPDH CTNNA1 DLC1 MBOAT2 CTSL BANF1 CMC1 PPIA DIP2A TPM3 CTSA LAMA2 PIM1 ADSS2 HSPE1 EPB41L2 PGM2 KLK13 PFKP GPSM2 HSPA5 KCND2 SPTBN1 SLC6A3 COQ6 MUC19 DBI SMC3 PRKAR1A SPCS2 ADD1 ABHD8 SFI1 ATP1B1 PKM CDC42 ERP29 RASSF1 SRGAP3 ANKZF1 DUSP6 PSMB2 EHD1 EHMT2 NDUFB3 RHBG TLN1 GAD1 ZDHHC2 A4GNT ACADS NRG3 RERG MRC1 CPA2 ADAMTSL1 HSPB1 ALDH18A1 LPCAT1 DOK3 DNAJB1 GATM PM20D2 FANK1 PGRMC2 PSMA2 SOAT1 HCK TYMS SDCBP PSAP CHL1 YBX3 RTP3 PFKM GRN RPS21 HSPA4L ST13 NCALD DDX3X STK38L GATA4 SLC17A5 RPL6 RAC1 CHAF1A UBE2M ACTN1 SLC61A1 DNAJC3 ZNFX1 RAB13 BAK1 RNF41 DDX46 FNBP1 ABAT CALR NDRG1 IMPDH2 PRKG1 CCAR1 A2ML1 ARAP2 TUBA1A IGFALS MFGE8 GGPS1 EPPIN BIRC3 SRP14 AGPAT5 MYG1 ACAP1 PATJ MRPL54 CANX MTHFD1 RIPOR1 CEP290 SEMA5B DDR2 MLEC TFPI MOGS TLCD4 COL15A1 DPY19L3 LIPE H4C1 PTPN13 PGLYRP3 TMEM184C MYL12B TIMCC PTPRD ARIH1 ABCF3 GAB1 DNAJC7 NUP133 CTSV IFT38 ACSS1 CDC42BPB SLCO2B1 LIMA1 PLXNB2 PSMB4 FABP7 ATP6V0C FKBP1B SNX19 UQCRH IARS1 FKBP2 PGLYRP1 ELOVL4 PTDSS1 WDR97 PLS3 ATP7B TFPI2 ACSF2 SNX33 RPL36A HDHD5 ATP1B4 GNPDA2 KDSR RPL34 STK32B INHBE DLG1 PLA2G15 PCDH1 PPIB RASGRF1 PTDSS2 MAP3K4 SYNE1 TLL2 GSPT1 ALDH2 DUSP22 NYNRIN CFAP44 GLTP TAOK3 DNAH10 NOTCH2 PSMD13 MAP4K4 SYT7 BHMT TRAF5 RIMS2 ZNF346 ABR TUBA8 SPR MYL1 OAT SYTL5 HAL PRKCB B3GALT5 MIB2 RGL1 DNAH17 FAT4 UBB GPT2 HSPA8 KLF13 APEH SLC25A20 CTSS NARS1 PSMA7 SLC52A3 ACSS3 GK CRISP3 SLC16A14 HSP90AA1 PARD3B ANK3 ETFDH SLC25A15 MEF2D ELOVL3 TTPAL ADAM9 SLC25A10 AXIN2 CARS1 CTR9 NHERF1 GLOD4 ALPL NRXN3 GABRB3 ACAD10 WASF3 H2BC13 CTSC GIGYF2 PTPRG SURF1 GALK2 SMTN SIK2 ACSBG2 HHAT DNM1L EIF5A EPN1 SNRPG LIAS MB ULK2 CHDH ACACA LASP1 THOP1 FGD4 PSMB5 TAGLN3 SLC5A8 B3GALT1 MAP2K6 ARL4C CNFN CRYZ SLC2A1 CFAP54 ALMS1 PSMB3 SBSPON NAGPA TRAF1 PAXIP1 KIF21B PDIA6 EPRS1 ANXA7 FBN2 EPB41L3 SH3D19 OPLAH SEC61A1 GLI3 EGR4 TMEM50B SNX25 GPR158 PTPRJ GALNT1 ERO1B PPIG ABHD3 ACTN4 TOMM70 PHKA2 CC2D2A PSMB1 ATP5F1E RPH3A RAB10 HYOU1 P2RX4 MSN KANK1 VAMP3 ALDH3B1 MYH10 GBE1 MFHAS1 ETFB MUC6 PSMA6 CDIP1 METTL27 ELF3 CDC37 FTH1 ASIC2 MSRA NFS1 TTC19 ITGA3 HUNK RPS18 ACP5 SULT1C4 CALU COX17 DYNLL1 MAPK14 CRELD1 TRAF3 ANP32E PDLIM7 RNASET2 PRKAR2A CAP2 NPC2 ASAH2
Column: 41467_2022_31385_MOESM4_ESM.xlsx-S1c_719_sig_up-uniprot_id_human
Caption: transcripts encoding neoblast regulators, we generated transcriptomes from control and nkx2.2(RNAi) planarians (Supplementary Fig. **1a–c**)  Supplementary Data 1

Paper: PMC9249923 (part 2 of 2)
